Gene lists read by software from the paper's tables and supplementary files (Rummagene). Names were converted to human gene symbols, whatever the organism studied; row order is not kept.

Genes (8): IL1B GAPDH IL6 IL10 CCL5 CCL2 CXCL10 CXCL9
Column: CBIN-50-0-s001.docx-0-Genes

Paper: PMC13621920
